Paper: PMC8618990
Gene lists read by software from the paper's tables and supplementary files (Rummagene). Names were converted to human gene symbols, whatever the organism studied; row order is not kept.

Column: genes-12-01666.nxml--Gene_in_250_kb
Caption: Table 4 and **Table 5**  Genes close to the SNPs associated to weaning weight of Braunvieh cattleGALMSRSF7GEMIN6LOC107132913DHX57MORN2ARHGEF33SOS1MIR2284Z-2LOC104973309CDKL4LOC782845LOC104976093NRG1
Genes (9): ARHGEF33 CDKL4 DHX57 GALM GEMIN6 MORN2 NRG1 SOS1 SRSF7
